Gene lists read by software from the paper's tables and supplementary files (Rummagene). Names were converted to human gene symbols, whatever the organism studied; row order is not kept.

Genes (250): ABCD2 ABCG2 ACYP1 ADGRB2 ADRA2B ADRB1 AGAP2 AIFM1 AIMP1 AKAP9 ALDH9A1 ALS2 ANGPTL4 ANK1 AOC3 APOC4 APOE APOL2 APTX AQP9 ARAP1 ARHGDIA ARHGDIG ARIH2 ARPC2 ASL ASPA ATF6 ATM ATP11B ATP1A1 ATP1A2 ATP1B1 ATP2C1 ATP6V0E1 ATP6V1B2 ATP7A ATXN1 B3GAT2 B3GNT8 BCL10 BDH2 BDKRB2 BFSP2 BIRC5 BLMH BNIP2 BNIP3 BRAP BRD2 BRDT BRSK2 CA7 CA8 CACNA1D CACNA1E CACNB1 CACNB4 CACNG1 CALR CAPNS1 CARD9 CARM1 CASP3 CASP9 CAV3 CCDC88A CCL21 CCL23 CCL24 CD19 CDA CDC23 CDKN2C CDKN3 CFHR4 CGN CHRNA4 CHRNA6 CHRNA7 CHRNB2 CHST9 CLASP2 CLCN2 CLEC4E CMKLR1 CNGB1 COX11 COX5A COX7A2L CRTC1 CS CTNNB1 CXCL10 CYP3A4 CYP4F2 CYTH3 DDIT3 DDX3X DHCR7 DHX15 DHX38 DLGAP5 DMP1 DNAJA3 DNM1 DOHH DPEP1 DRD1 DSP DUSP3 EDF1 EFNB3 EIF2B3 EIF2S2 EIF3E EIF4A3 ERAP2 ERBB4 ERCC4 EXTL2 F11 F12 F2RL2 F7 FBXL2 FBXL6 FGF10 FOXK2 FXYD3 G3BP1 GAB1 GART GCLC GGA2 GHRL GLRA1 GLRX GNL1 GRB10 GRM3 GSTT2 HABP2 HBEGF HDAC6 HEXB HOOK3 HTR3A HYAL1 IFI16 IFNA7 IFNAR2 IL10RB IL12RB2 IL22RA2 IL4R IMPG2 ITGA2B KAT8 KCNG2 KCNH1 KCNV1 KIF4A KIF5C LAG3 LAMA1 LGALS13 LSS LYPLA1 MAP1S MAP3K5 MAPK8IP1 ME3 MED24 MGST3 MMP2 MPO MPP3 MSH6 MTHFD1 MYL3 MYO16 NAA15 NCOA3 NCOA6 NDUFS4 NF1 NME5 NR0B1 NTHL1 ODC1 PDIA6 PF4 PIGA PIK3R3 PLA2G10 PLCE1 PLCH1 PMS2 PNMT POLD4 PPARD PPP1CA PPP2R2B PREX1 PRIM1 PTEN PTGES3 PTPRR PURB RAD54B RAD9A RCBTB2 RECK REXO2 RFC3 RGS1 RNASE2 RPL13 SCIN SCNN1G SELENOS SERPINB7 SHBG SIGMAR1 SLC16A7 SLC17A2 SLC17A4 SLC1A7 SLC25A22 SLC30A3 SLC34A2 SLC34A3 SLC5A1 SLC7A10 SPR SRC SRRM1 SSTR1 STAB1 SULF1 TAF1L THRAP3 TLR7 TNKS TOMM34 TYR USP53 XYLB YBX3
Column: pone.0123047.s005.xlsx-Table_S4_C5_MF_trt_5_-_trt_0-Unnamed_24
Caption: Romer Molecular Function gene set analysis comparing 5 mg/kg morphine (trt5) to control (trt0).(XLSX)  Click here for additional data file

Genes (249): ABCD4 ACYP2 ADGRB3 ADRA2C ADRB2 AIFM2 AKT1 ALCAM AMBP ANKRD27 AOX1 APC APOA2 APOD AR ARAP1 ARAP3 ARF1 ARFGEF1 ARHGDIB ARHGEF1 ARPC3 ARSA ASIC2 ASPH ASRGL1 ATF6B ATP11B ATP1A1 ATP1A2 ATP1A3 ATP1B2 ATP4A ATP6V1B2 ATP6V1C1 ATP7B AUH AXL B3GNT5 B4GALNT1 BCL3 BICD1 BNIP3L BRDT BRS3 BRSK1 BTD C1R CA8 CA9 CABP1 CACNA1E CACNA1F CACNB2 CACNG1 CACNG2 CALU CASP1 CASP5 CASP8AP2 CBR1 CCDC88C CCL22 CCL24 CCL25 CCND3 CD3E CDC42BPA CDC42EP2 CDH1 CDKN2D CHD4 CHRM1 CHRNA5 CHRNA7 CHRNB1 CHRNB4 CLCN3 CLEC7A CLIP1 CNN2 COL16A1 COX5A COX5B COX7B CPS1 CTCF CTSB CXCR2 CYP3A5 CYP4F3 DAB2 DDX43 DDX54 DGAT1 DHX16 DHX8 DNAJB2 DNAJC3 DNM1L DOC2B DPP4 DRD2 DST DTX1 DUSP1 DUSP4 EGFR EGLN1 EIF2B4 EIF2S3 EIF3F ELP4 EPS8 ERCC5 F12 F2 F2RL3 F9 FAP FBXL6 FBXO2 FGF11 FGFR1 FOXL1 G3BP1 GAL3ST1 GALNT1 GAPDHS GATM GCDH GCSH GDE1 GGA3 GIP GLRA1 GLRA2 GLTP GNL3 GRAP GRB14 GRM4 GSTZ1 GTF2H2 HBEGF HDAC7 HDGF HPRT1 HPSE HTR3B HTT HYAL2 IFNA8 IFNGR1 IGHMBP2 IL13RA2 IL1R1 IL2RA IL5RA KCNH1 KCNH2 KIF5B KIFC3 KLRB1 LAMA4 LAYN LILRA1 LIPE MAP3K6 MBD4 MBIP MED26 MGLL MMP20 MPI MTERF1 MTHFD2 MTRR MYL5 MYO6 N4BP2 NAA16 NAT1 NCOA6 NDUFS7 NEDD4L NME6 NR2F1 NRIP1 OGG1 OPHN1 PCK1 PIKFYVE PLA2G15 POLE POLH POMGNT1 POSTN POT1 PPP1R3C PPP2R3A PREX2 PRIM2 PRMT7 PTGDS PTGER3 PTP4A2 PTPRS RAB3GAP1 RCC1 RECQL RENBP REV3L RGS16 RNASE3 RPL13A RPL35 RUVBL2 SAT1 SERPINB8 SHROOM2 SKIC2 SLC16A8 SLC17A3 SLC17A5 SLC22A3 SLC30A4 SLC34A3 SLC38A3 SLC4A4 SLC5A2 SLC7A11 SRSF10 SSTR1 SSTR2 STAB2 STARD3 SULF2 SYT1 TAF5 TLR8 TOP2A TREX1 TRIP12 TXNDC2 TYMP UGT8 WWOX YOD1
Column: pone.0123047.s005.xlsx-Table_S4_C5_MF_trt_5_-_trt_0-Unnamed_25
Caption: Romer Molecular Function gene set analysis comparing 5 mg/kg morphine (trt5) to control (trt0).(XLSX)  Click here for additional data file

Genes (235): ABCF1 ADRB1 ADRB3 AGAP2 AKR1A1 ALS2 AMH ANP32E ANXA9 APOA4 APOA5 APOF ARAP2 ARF3 ARFGAP3 ARHGAP35 ARHGDIG ARHGEF10L ARHGEF2 ARPC4 ARSB ASIC4 ATIC ATOH1 ATOX1 ATP1A1 ATP1A2 ATP1A3 ATP1A4 ATP1B3 ATP4B ATP6V1C1 B3GNT6 B4GALNT2 BARD1 BCKDHA BCKDK BCOR BDKRB1 BIRC5 BRSK1 BRSK2 C1S C3AR1 CA9 CACNA1F CACNA1G CACNB3 CACNG2 CACNG4 CAD CALCOCO1 CAMK2N1 CAMKK2 CASP10 CASP6 CBR3 CBS CBX4 CCDC6 CCL23 CCL25 CCL26 CCS CD1D CD24 CD2AP CDC42BPB CDK5 CEP290 CHMP1A CHN2 CHRM3 CHRNA6 CHRNB1 CHRNB2 CHRNE CILK1 CLCN4 COL13A1 COL4A3 COTL1 COX7A1 COX8A CTPS1 CTSH CUX1 CXCL10 CYB561 CYP3A7 CYP4F8 DCX DDX54 DGAT2 DHCR24 DHX38 DHX9 DNAJB4 DR1 DRD3 DUSP11 DUSP5 DYRK1B ECM2 EEA1 EFTUD2 EGLN2 EIF2B5 EIF3B EIF3J ELP3 ENPEP EP300 EPHA5 ERI1 EVPL F2 F7 FBXO2 FBXO22 FGF12 FGFR4 FOXO1 FPR1 FURIN GAL3ST2 GALNT2 GCSH GLRA2 GLRB GNRH1 GOLGA5 GRAP2 GRB2 GRM5 GTF2H3 GTPBP1 HDAC8 HDGF HMBS HPSE2 HSD17B4 HYAL4 IDE IFNG IFNGR2 IL15RA IL2RA IL2RB IL6R IMPG2 IVD KATNA1 KCNH2 KCNH3 KIF5C KIN KLRG1 LAMB1 LCMT1 LILRA2 LIPF LPL MAP3K7 MED30 MMP23B MMUT MRE11 MYL6 NAT1 NAT2 NDOR1 NDUFS8 NEXN NME1 NNAT NPY NR2F2 NSD1 NTHL1 P2RX1 PDE10A PDIA3 PIP4K2B PKIA PLA2G1B PMVK POLE2 POLQ POP1 PPP1R3D PPP2R3B PREX1 PRMT8 PTGES3 PTP4A3 PTPRT PURA RALBP1 RARA RECQL4 RGS2 RNASE6 RPL14 RPL29 SERBP1 SERGEF SERPINA10 SERPINB9 SKIC2 SLC17A4 SLC17A7 SLC1A1 SLC25A12 SLC30A5 SLC3A1 SLC4A11 SLC4A3 SLC7A9 SMARCA1 SMARCE1 SRSF4 SSTR2 SSTR3 SYP TEP1 THY1 TLR6 TREX2 TXNRD1 UMPS UPF1 WHRN ZNF346 ZNHIT3
Column: pone.0123047.s005.xlsx-Table_S4_C5_MF_trt_5_-_trt_0-Unnamed_26
Caption: Romer Molecular Function gene set analysis comparing 5 mg/kg morphine (trt5) to control (trt0).(XLSX)  Click here for additional data file

Genes (229): ABCF2 ADAMTS8 ADRB2 AGER AKR1B1 ALS2CL ANG ANXA2 AOC3 APOC2 APOL1 ARAP3 ARF1 ARF4 ARFGEF1 ARHGEF1 ARHGEF11 ARID1A ARL8A ARPC5 ARSD ATP1A2 ATP1A3 ATP1A4 ATP1B1 ATP2A1 ATP6V0C ATP7A B3GNT8 B4GALT1 BACH1 BCAS2 BCKDHB BCR BDKRB2 BPTF BRCA1 BRSK2 C5AR1 CACNA1A CACNA1G CACNA1H CACNB4 CACNG4 CACNG5 CAMKK2 CANX CARM1 CASP14 CASP7 CBL CBS CCL24 CCL26 CCL27 CD27 CD2AP CD3D CD3E CD4 CDA CDC42BPG CDKN1B CHRM5 CHRNA7 CHRNB2 CHRNB4 CIITA CIRSR CIZ1 CLCNKA CLDN16 COL25A1 COX7A2L CTPS2 CTSK CXCR4 CYB5A CYB5R2 CYP4B1 CYP7B1 D2HGDH DBP DDX56 DHRS2 DHX8 DLC1 DLG1 DMP1 DNAJC3 DRAP1 DRD4 DUSP12 DUSP6 DYNC1I1 E4F1 ECH1 EDF1 EDIL3 EIF2S3 EIF3C EIF4A2 EIF4A3 ELP4 EPB41 EPHB2 ERAP1 ERN2 F2R F7 F9 FADS1 FARP1 FBXO22 FBXO3 FCRL2 FGF13 FLT1 FOXO3 FPR2 GALNT3 GLRB GLYAT GNRH2 GRB10 GRB7 GRM6 GRPEL1 GTPBP4 GZMA HACD1 HAX1 HS3ST3B1 HYAL1 IDUA IFNK IL10RA IL1R1 IL2RB IL2RG IL6ST IMPG2 IPO5 IRAK3 KCNH3 KCNH4 KEL KIF5B KIFC3 KRT1 LAMC1 LAYN LCMT1 LILRA3 LIPG LRP1 LRPAP1 LTC4S MAP3K9 MECR MED4 METTL1 MLH1 MMP24 MYL6B NAT2 NCOA3 NME1 NME2 NMUR2 NNT NPY NPY2R NRL NUP62 P2RX3 P4HB PAM PDE1A PDF PKIG PLA1A PLA2G2A PLS1 PMS2 POLE3 POP4 PPP2CB PREX2 PTGIS PTPA PTPRU PURB RANBP1 RARB REV1 RGS4 RNASE7 RNMT RPL15 RUVBL1 SERPINA2 SERPINA5 SERPINF1 SLBP SLC17A5 SLC1A2 SLC20A1 SLC25A13 SLC31A1 SLC43A1 SLC4A4 SMARCAL1 SMG1 SOS1 SRCAP SSTR3 SSTR4 TERT TJP2 TRA2B TSPO TXNRD2 UPF1 UPP1 UROD VLDLR WDFY1 WRN
Column: pone.0123047.s005.xlsx-Table_S4_C5_MF_trt_5_-_trt_0-Unnamed_27
Caption: Romer Molecular Function gene set analysis comparing 5 mg/kg morphine (trt5) to control (trt0).(XLSX)  Click here for additional data file

Genes (227): ABCG1 ABCG2 ADRB3 AGTR2 AKR1B10 AKR1C4 AMBP ANGPT1 ANXA5 APOA2 APOE APOL3 ARF3 ARF5 ARFIP2 ARHGAP10 ARHGEF10L ARHGEF2 ARID1B ARL8B ARSL ASPH ATP1A3 ATP1A4 ATP1B1 ATP1B2 ATP2A2 ATP6V0E1 ATP7A ATP7B B4GALNT1 B4GALT2 BATF BAX BRD2 BRD7 BRS3 CA1 CA12 CACNA1B CACNA1H CACNA1S CACNG1 CACNG5 CAMKK2 CAPN11 CAPN9 CARS1 CASP3 CASP8 CASP8AP2 CCKAR CCL2 CCL25 CCL27 CCL28 CD3E CDC23 CDC42SE1 CDK1 CDK5RAP2 CFTR CHRNB1 CHRNB4 CHRNE CILP CLCN1 CLCNKB COLEC10 COPS5 COX10 COX7B CREBZF CRIP1 CRMP1 CSPG4 CTSL CUL5 CYB5R3 CYFIP1 CYLC2 CYP8B1 DDB2 DDX6 DEK DHRS2 DHRS9 DHX9 DLG4 DOCK1 DOCK2 DRD5 DUSP7 E2F1 ECD ECH1 ECHS1 EGFL6 EIF3D EIF4B EIF5 ELP3 ELP4 EPHB6 ERAP2 EXO1 F2RL2 F9 FARP2 FBXO3 FBXO7 FGF13 FGF14 FKBP4 FLT3 FOXP3 FPR3 FURIN G3BP1 GABARAP GALNT4 GAPDHS GNPAT GPAA1 GRB14 GRM7 GRP GTPBP6 GZMB HMOX1 HS3ST5 HSPA1B HTR3A HVCN1 HYAL2 IL10RB IL12B IL22RA1 IL2RG IL3RA IL7R IPO7 IRS4 KCNH4 KCNIP2 KL LATS1 LAYN LGALS12 LILRB4 LNPEP LPL LRPPRC MAP4K1 MAT1A MATN1 MDK METTL1 MGMT MMP28 MRE11 MYH10 MYL9 NCOA3 NHERF4 NME4 NMUR2 NNT NOX1 NOX4 NPC1 NPY2R OASL OGG1 P2RX4 PDE1B PDIA2 PDX1 PGLYRP2 PKD2 PLA2G10 PLA2G2D PNKP POLA1 POLE4 POP7 PPARGC1A PPOX PPP1R1B PPP2R2A PPP2R5A PTPN1 PTPRZ1 RAB3GAP1 RAD23A RANBP2 RARG RIT1 RNASE8 RPL18 RUVBL2 SAT1 SCIN SERPINA4 SERPING1 SLC17A7 SLC1A3 SLC20A2 SLC25A15 SLC31A2 SLC5A5 SLC6A14 SLU7 SSTR4 SSTR5 SUV39H1 TAF1 TDG THBS2 THY1 TIAM1 TOP2A TPI1 TXNL4A UPP2 XRN2 ZFYVE1
Column: pone.0123047.s005.xlsx-Table_S4_C5_MF_trt_5_-_trt_0-Unnamed_28
Caption: Romer Molecular Function gene set analysis comparing 5 mg/kg morphine (trt5) to control (trt0).(XLSX)  Click here for additional data file

Genes (221): ABCG2 ABL1 AGER AKR1C1 ALK AMOTL1 ANGPT2 ANKH APC APOA4 APOM ARF4 ARF6 ARHGAP27 ARHGEF11 ARHGEF2 ARHGEF3 ARID4A ARPC1A ARSF ATP1A4 ATP1B1 ATP1B2 ATP1B3 ATP2A3 ATP5IF1 ATP6V1B2 ATP7B B4GALNT2 B4GALT3 BATF3 BFAR BRD8 BRDT C3AR1 CA11 CA2 CACNA1C CACNA1S CACNA2D1 CACNG2 CAPN3 CAPS CASP8 CASP9 CAV1 CBX4 CCKBR CCL2 CCL26 CCL28 CCL3 CCL4 CCT8L2 CD3G CDK10 CDKN1A CDKN2A CELF1 CHRNB2 CHRNE CLCN2 CLCN3 CNP COX11 COX8A CPS1 CREBBP CREG1 CRIP2 CTSV CYB5R4 DARS1 DAXX DBNL DDI2 DES DHRS9 DHX15 DOCK4 DOHH DST DUSP2 DUSP8 DZIP3 E2F2 E2F6 ECHS1 EDF1 EGLN2 EHHADH EIF3E EIF4A3 EIF4E ELP4 EMCN EP300 ERBB2 ERBB3 ERBIN EXOSC2 F2RL3 FBXO7 FBXW2 FGD1 FGF16 FLT4 FURIN FXYD1 FXYD2 GAB1 GABARAPL1 GALNT5 GALR1 GCLC GCM2 GGH GHRL GNA11 GRB2 GRK5 GRM8 GTF3C4 GZMA HBS1L HGFAC HMOX2 HRH1 HS3ST6 HSPA2 HTR3B HYAL4 IGF1 IL12A IL2 IL22RA2 IL3RA IL4R IL9R IPO8 ITSN2 KCNA1 KCNIP2 KCNJ1 LCT LGALS3 LPL LRPAP1 LYPLA1 MAP1S MAP2K7 MAPK1 MAT2A MATN3 MBTPS2 MGMT MMP3 MNAT1 MS4A2 MSH2 MSLN MYH13 MYL11 NHERF4 NME5 NNMT NOX4 OGDH P2RX7 PCTP PDE1C PDIA3 PIF1 PKD2 PKNOX1 PLA2G15 PLA2G2E POLD1 POLG PPARGC1B PPOX PPP2R3B PPP2R5B PTPN11 PURA RAD23B RAD50 RALBP1 RANBP3 RETSAT RHOH RIT2 RNASEH1 RPL18A RXRA SAT1 SERPINA5 SERPINH1 SETX SFN SHROOM1 SIRT2 SLC1A4 SLC20A1 SLC25A22 SLC34A3 SLC39A2 SLC6A5 SLC9A2 SMARCE1 SSB SSTR5 SUV39H2 TACR1 TAF1L TENM1 THBS4 TTF2 XPA XYLT1 ZFYVE16
Column: pone.0123047.s005.xlsx-Table_S4_C5_MF_trt_5_-_trt_0-Unnamed_29
Caption: Romer Molecular Function gene set analysis comparing 5 mg/kg morphine (trt5) to control (trt0).(XLSX)  Click here for additional data file

Genes (215): ABL1 ACTA1 AGTR2 AKR1C2 ANGPTL1 ANXA9 APOA1 APOB AQP1 AQP2 ARF5 ARFRP1 ARHGAP29 ARHGEF17 ARID5A ARL2BP ARPC4 ARSG ATG3 ATP1B1 ATP1B2 ATP1B3 ATP2A1 ATP2B1 ATP6V1C1 B4GALT1 B4GALT4 BARD1 BFSP1 BIRC5 BNC1 BRDT BRSK1 C5AR1 CA12 CACNA1D CACNA2D1 CACNB1 CACNG4 CAPN5 CASP9 CBLB CCDC88A CCL27 CCL3 CCL4 CDC42BPA CDH24 CDK2 CDKN1B CDKN2B CEBPG CELF2 CFTR CHRM1 CHRNA1 CHRNB4 CIITA CLCN3 COX15 CRK CRTC1 CSRP1 CTDNEP1 CTPS1 CTSB CTSO CYB5A CYBA DCLK1 DCTD DDI2 DHX16 DMD DRD1 DUSP3 E4F1 ECM2 EFHC1 EHHADH EIF3F EIF4G1 ELF3 ELL2 ENO1 EPM2A EPYC ERBB3 ERBB4 ERCC8 ERRFI1 EXOSC7 F13A1 FBLN5 FBXW2 FGD2 FGF13 FGF17 FMO1 FPR1 FXYD3 G3BP1 GABARAPL2 GALNT6 GALR2 GATAD2A GLI2 GLRA1 GMFB GNA12 GPD1 GRB7 GZMA GZMB HADHA HBB HRH2 HS6ST1 HSPA9 HTRA1 HUWE1 IDUA IGF1R IL12RB1 IL21 IL2RA IL4R IL5RA INHA IPO9 KCNA10 KCNA2 KCNJ1 KCNJ10 KDM4A KHDRBS1 LGALS4 LNPEP LRPAP1 LYZ MAP3K5 MAPK10 MAPRE1 MCTP1 MDK MEP1A MEPE MGLL MGST1 MMP8 MSH3 MX1 MYH2 MYOM1 NBN NME6 NNMT NOX5 NSD1 ORAI1 PDE2A PDHA2 PDIA5 PF4 PITPNA PLA2G1B PLA2G3 POLE POLG2 PPP2R1A PPP2R5D PPP5C PROX1 PRPF6 PTPN12 RAD51 RANBP9 RANGAP1 RECQL RNASE1 RNASEH2A RPL19 RXRB SDHA SERPINA6 SERPINI1 SFN SGK2 SH3BP5 SHROOM2 SLC1A5 SLC20A2 SLC38A3 SLC40A1 SLC4A4 SLC6A9 SLC9A3 SMARCAL1 SMARCE1 SPHK1 SPR SRCAP STX1B TACR1 TACR2 TAF11 TAF5 TIA1 TNXB TPMT TREX1 UPB1 XPC XRCC5 YBX3
Column: pone.0123047.s005.xlsx-Table_S4_C5_MF_trt_5_-_trt_0-Unnamed_30
Caption: Romer Molecular Function gene set analysis comparing 5 mg/kg morphine (trt5) to control (trt0).(XLSX)  Click here for additional data file

Genes (215): ACTA1 ACVR1 AHR AKR1C3 ANGPTL2 AOC3 APOA2 APOC2 AQP2 AQP5 ARF6 ARHGAP4 ARHGAP5 ARHGEF2 ARID5B ARSH ASGR1 ATG4A ATP1B2 ATP1B3 ATP2A1 ATP2A2 ATP2B3 ATP5IF1 ATP7A B4GALT2 B4GALT5 BAX BFSP2 BNIP2 BRSK2 BUD31 CA14 CACNA1E CACNB1 CACNB2 CACNG5 CALCRL CAPN6 CBLC CCL28 CCL4 CCL5 CD1D CDC42BPA CDC42BPB CDC42EP2 CDHR5 CDK3 CDKN1C CDKN2C CELA2B CELF4 CENPF CHRM2 CHRNA1 CHRNA2 CHRNE CIRSR CLCN4 COX4I1 CTCF CTDP1 CTPS2 CTSH CTSS CXXC1 CYC1 DHX38 DOCK4 DPYS DRD2 DSP DST DUSP4 EDIL3 EID1 EIF3J EIF4G2 ENO1 ENO2 EP300 EPAS1 ERBB2 ERBB4 FBXL2 FCER2 FCN1 FEN1 FGD4 FGF18 FGFR1 FMO2 FPGS FPR2 GALNT7 GALR3 GGT5 GHRL GLRA1 GLRA2 GMFG GMIP GNA13 GPD1 GRAP GRHPR GZMB HADHB HGFAC HMGA1 HOOK3 HRH3 HSPD1 HTRA2 HUWE1 IGF2R IL12RB2 IL25 IL2RB IL5RA IL6R INHBA IRS4 KCNA1 KCNA3 KCNJ10 KCNJ12 KL KMO LASP1 LCK LGALS7 MALT1 MAN1A1 MAP3K6 MAPK11 MAPT MCTP2 MDK METAP1 MFAP5 MGST2 MMP9 MPST MSH6 MYH9 MYOM2 NCF1 NCOA1 NOX4 NQO1 NSD1 NSUN2 ORAI1 PARD6A PDE3A PDHB PDIA3 PDIA6 PITPNC1 PLA2G2A PLA2G4B PNKP PODXL2 POLH PPP2R1B PPP2R5E PPP6C PSMC5 PTPN14 RAD51AP1 RAD54B RAN RAPGEF2 RAPGEF6 RNASE8 RPL21 RPP30 RUVBL2 RXRA RXRG RYR1 SDHD SERPINA7 SERPINI2 SGK2 SH3BP5 SLC1A6 SLC22A11 SLC3A1 SLC5A1 SLC7A10 SLC8A1 SLC9A5 SMARCD3 SOCS1 SPTA1 SRCAP SRI STRN4 SULT1A4 SUPV3L1 TACR2 TACR3 TAF1 TAF12 TENM1 TRDMT1 TREX2 VEGFA WWOX XRCC6 ZACN ZFP36
Column: pone.0123047.s005.xlsx-Table_S4_C5_MF_trt_5_-_trt_0-Unnamed_31
Caption: Romer Molecular Function gene set analysis comparing 5 mg/kg morphine (trt5) to control (trt0).(XLSX)  Click here for additional data file

Genes (207): ACVR1 ACVR1B AKR1C4 ALK ANGPTL3 APIP APOA4 APOE AQP5 AQP6 ARFRP1 ARHGAP5 ARHGEF3 ARL1 ARNT ARSI ASGR2 ATG4C ATP1B3 ATP2A1 ATP2A2 ATP2A3 ATP2B4 ATP7B AVPR1A B4GALT3 B4GALT6 BCL2 BICD1 BRCA1 CA2 CACNA1F CACNB2 CACNB3 CALCOCO1 CAMKK2 CAPN9 CBFB CCKAR CCL3 CCL5 CCL7 CCS CCT8L2 CD24 CDC42BPB CDC42BPG CDK5 CDK5R1 CDKN2A CDKN2D CELA3A CHRM3 CHRNA2 CHRNA3 CIRBP CLCN3 CLCNKA COPS5 COX4I2 CTSK CYCS CYTH1 DARS1 DDIT3 DHX8 DPYSL2 DRD1 DRD3 DST DTX1 DUSP12 DUSP5 EGFL6 EGFR EIF4A2 EIF4H ELK3 ELMO1 ENO2 ENO3 EPAS1 ERCC1 ERF FBXL6 FCGR1A FCN2 FGD5 FGF3 FGFR1 FGFR4 FPR3 GALNT8 GCLC GLRA2 GLRB GLYAT GMFB GNA14 GP1BA GPD2 GRAP2 H6PD HAT1 HEXIM1 HGFAC HMGA2 HTR1A HTRA1 HTT ICAM2 IL13RA2 IL2RG IL3 IL6R IL6ST INHBB INSR ISG20 ITSN2 KCNA4 KCNJ12 KCNJ14 KLK1 KMO LAT LCT LGALS8 LGMN LMAN1 MALT1 MAN1A2 MAPK12 MARK4 MDM2 METAP1D MGP MGST3 MSMO1 MTERF1 MTMR3 MYL6 MYO9B MYOT NCOA3 NFS1 NLRP3 NME1 NNT NQO2 NSD3 NSUN2 P2RX1 PAFAH2 PCMT1 PDE3B PF4 PGAM2 PITPNM1 PITRM1 PLA1A PLA2G2D PLA2G4C PLCE1 POLI POSTN PTEN PTN PTPN18 RASA1 RBMS1 RCC1 RILP RPL22 RPP30 RPP38 RXRB RYR2 SERPINB10 SKIC2 SLAMF1 SLC1A7 SLC22A4 SLC43A1 SLC5A2 SLC7A11 SLC9A6 SMAD3 SMARCD3 SOCS1 SOCS3 SPINK5 SPTB SRD5A2 SULT1C2 TACC2 TACR3 TAF1 TAF13 TAF1L THRA TJP2 TMPRSS3 TRPV4 WRN ZFP36L1 ZNF146
Column: pone.0123047.s005.xlsx-Table_S4_C5_MF_trt_5_-_trt_0-Unnamed_32
Caption: Romer Molecular Function gene set analysis comparing 5 mg/kg morphine (trt5) to control (trt0).(XLSX)  Click here for additional data file

Genes (205): ACVR1B ACVRL1 AKR7A2 AMFR ANXA1 APOA2 APOA5 AQP6 AQP7 ARHGAP5 ARHGEF10L ARL2 ARL4A ARNT2 ARSJ ATG4D ATP2A1 ATP2A2 ATP2A3 ATP2B1 ATP2C1 AVPR1A AVPR1B B4GALT4 B4GALT7 BIRC5 BRSK1 CA12 CA3 CACNA1G CACNB3 CACNB4 CAPNS1 CARM1 CASK CAV1 CBL CCKBR CCL4 CCL7 CCL8 CD4 CDC42BPG CDK1 CDK7 CDKN2B CEP250 CETN1 CETP CFD CFTR CHRM4 CHRNA3 CHRNA4 CLCNKB COX5A CPSF1 CREB1 CTSL CYP19A1 CYTH2 DDB2 DDX54 DGKD DHX9 DLG1 DPYSL3 DRD2 DRD4 DUSP6 DYRK1B ECE2 EIF4B EIF5A ENO1 ENO3 EPB41 ERBIN ERCC1 ERCC2 ESPN ESR2 ETV7 FBXO2 FCN3 FGD6 FGF4 FGFR4 FH FLT1 FRS2 FXYD2 GALR1 GCLM GCNT1 GLRB GMFG GNA15 GNPAT GPR17 GRB10 GRHPR HADH HEXIM2 HNRNPA2B1 HTR1B HTRA1 HTRA2 ICAM3 IL15RA IL31RA IL4 IL6ST IL7R KAT6A KATNA1 KCNA5 KCNJ14 KCNJ15 KDR KHDRBS1 KLK2 LGALS9 LRPAP1 LYZ MAN1B1 MAP1S MAPK13 MARK1 MDM2 METAP2 MSMO1 MTMR7 MUC2 MYL6B MYLIP NDE1 NEB NF1 NFE2 NMB NMUR2 NOD1 NOS1 OXCT1 P2RX2 PCLO PCMT1 PDE4A PDIA3 PDSS1 PEMT PGM1 PITPNM3 PLA2G10 PLA2G2E PLA2G5 PMPCA PODXL2 POLQ POR PTPN2 RAB3GAP1 RASA2 RPA1 RPL23A RPL29 RPP38 RPP40 RTKN RUSC1 RYR3 SAFB SAG SERPINB12 SLC13A4 SLC22A12 SLC22A7 SLC25A1 SLC44A1 SLC5A3 SLC7A2 SLC7A5 SLC9A7 SMARCE1 SNRNP200 SOCS3 SOX9 SPINT1 SRI SULT1E1 SVIL TACC2 TAF1A TAF1L TAF5 TAOK3 TGFB1I1 THRB TIMM50 TK1 TNNI3 TRPV6 UPF1 XRCC5
Column: pone.0123047.s005.xlsx-Table_S4_C5_MF_trt_5_-_trt_0-Unnamed_33
Caption: Romer Molecular Function gene set analysis comparing 5 mg/kg morphine (trt5) to control (trt0).(XLSX)  Click here for additional data file

Genes (200): ACVRL1 AKR7A3 AMHR2 APOA1 APOA4 APOC2 AQP7 AQP8 ARL1 ARL2BP ARL4C ARSK ATF1 ATP2A2 ATP2A3 ATP2B1 ATP2B3 ATP4A ATP5IF1 ATP7A AVPR1B B4GALT5 BAIAP2 BCAR1 BNIP3 BRSK2 C1GALT1 CA2 CA4 CACNA1H CACNB4 CACNG1 CAPN15 CASP1 CASP8AP2 CCDC6 CCL2 CCL5 CCL8 CCR2 CDA CDK1 CDK10 CDK9 CDKN2C CFI CHRM5 CHRNA1 CHRNA4 CHRNA6 CIB1 CKLF COX5B CPNE1 CPSF6 CREBBP CTSV CYP1A2 CYTH3 DLG1 DLGAP5 DMBX1 DRD3 DRD5 DUSP7 DZIP3 E4F1 EEA1 EGFR EIF4A3 EIF4E ELP1 EPB41L4B ERCC3 ERCC6 ERF ESPN EZR FAAH FBXO22 FGF10 FGF6 FH FLT1 FLT3 FOS GABPA GALR2 GBF1 GCNT2 GMDS GNAI1 GNAZ GRB14 GRPR GSS GTF3C4 H6PD HADHA HEXIM1 HNRNPAB HTR1D HTRA2 HVCN1 ICAM4 IL17F IL3RA IL5 IL7R IL9R KAT6B KCNA6 KCNJ15 KCNJ3 KIF5B KLK1 KLK8 LASP1 LMAN1 LTK MAN1A1 MAN1C1 MAPK14 MARK2 MBD4 MKKS MME MYLIP MYO1E NEBL NMUR2 NOCT NOD2 NOS1 NOS2 NPEPPS NPPB NR0B1 NR1H4 OPHN1 OPTC P2RX3 PDE4B PDSS2 PEBP1 PEMT PGM3 PLA2G15 PLA2G3 PLA2G6 PLPP3 PLSCR1 PNMT POLB POLR1C POSTN PRDX3 PRKN PTPN21 RAB22A RALBP1 RASAL1 RCE1 RPA2 RPL24 RPP40 SATB1 SERPINA5 SERPINB3 SET SGSM3 SH2B2 SLC25A1 SLC25A10 SLC25A11 SLC44A2 SLC5A6 SLC7A4 SLC7A8 SLC8A1 SMC1A SPINT2 SULT1A4 SULT2B1 SURF1 TAF1C TAF5 TAOK3 TGFB1I1 THRAP3 TK2 TMPRSS3 TRPC1 TTN UPF1 USF1 UXT VDR XRCC6 XRN2
Column: pone.0123047.s005.xlsx-Table_S4_C5_MF_trt_5_-_trt_0-Unnamed_34
Caption: Romer Molecular Function gene set analysis comparing 5 mg/kg morphine (trt5) to control (trt0).(XLSX)  Click here for additional data file

Genes (185): AIFM2 ALDH1A1 ANPEP APOA5 APOC2 APP APRT AQP8 AQP9 ARL4A ARL4D ATF3 ATP2A3 ATP2B1 ATP2B3 ATP2B4 ATP4B ATP7B AVPR2 B4GALT6 BAK1 BCL10 BCR BDKRB2 BIRC5 BNIP3L CA12 CA5A CABP1 CACNA1S CACNG1 CACNG2 CASP10 CBX4 CCL4 CCL7 CCR2 CD2AP CDK10 CDK2 CDKL1 CDKN2D CDX2 CELSR3 CHD4 CHRNA2 CHRNA6 CHRNA7 CKLF CMKLR1 COMP CORIN COX7A1 CPNE3 CREG1 CSGALNACT1 CSTF1 CTSO CX3CL1 CYTH4 DEGS1 DNMT3L DRD4 DUSP1 DUSP8 ECD EIF4G1 EPB42 ERAP2 ERBB2 ERCC2 ERCC4 ERCC8 ESRRG FAF1 FBXO3 FEV FGF7 FGFBP1 FLII FLT3 FLT4 FOXK2 GABRA2 GALR3 GCH1 GCNT3 GMDS GMEB1 GNAI2 GRB2 HADH HADHA HADHB HCRTR2 HERC1 HEXIM2 HTR1E HUWE1 IFITM1 IL18BP IL4R IL7 IL9R KAT7 KCNA1 KCNB2 KCNJ3 KCNJ4 KIF2C KLK1 KLK2 KLKB1 LAT LMAN2L LRPPRC MADD MAN1A2 MAN2A1 MAPK15 MAST1 MERTK MMP11 MRE11 MYO3A NAP1L4 NOS2 NPY NTHL1 P2RX4 PARP1 PDE4C PEPD PGGT1B PGM5 PICALM PKD2 PLA2G1B PLA2G4B PLEC PLPP2 PNLIP PNMT POLR2D PRELP PREX1 PRKN PRMT1 PRNP PTPN22 RAB26 RANBP1 RASAL2 RNF144B RPA3 RPL26 RPL29 SERPINB6 SFTPA1 SH2D2A SLC25A10 SLC25A12 SLC34A3 SLC5A7 SLC7A5 SLC7A9 SLC9A2 SMAD2 SPG7 STAB2 SULT1C2 SUV39H1 SYK TAF4 TENM1 TESC THRAP3 TINAG TNNI3 TPST1 TRIP12 TRPC3 UQCRC1 VEZF1 XRCC5
Column: pone.0123047.s005.xlsx-Table_S4_C5_MF_trt_5_-_trt_0-Unnamed_35
Caption: Romer Molecular Function gene set analysis comparing 5 mg/kg morphine (trt5) to control (trt0).(XLSX)  Click here for additional data file

Genes (187): ALDH1A2 ANXA9 APAF1 APOE APOF APRT AQP9 ARAP1 ARF3 ARL4C ATF4 ATP11B ATP2B1 ATP2B3 ATP2B4 ATP2C1 ATP6V0C ATP7A AXL B4GALT7 BARD1 BCKDK BCL2 BCR BNIP2 BPNT1 BRCA2 CA2 CA5B CABP2 CACNA2D1 CACNG2 CACNG4 CADM1 CASP14 CCL8 CDC42BPA CDC42SE2 CDK2 CDK3 CDKN2A CELF3 CHEK2 CHMP1A CHRM1 CHRNA3 CHRNA7 CHRNB2 CKLF CNR1 COX7A2L CPNE6 CPQ CRTC1 CSN2 CSTF2 CTSB CTSS CX3CL1 CXCL1 CYTH3 DHDH DIS3 DPM1 DR1 DRD5 DUSP11 EDF1 EIF4G2 ELP1 EPM2A ERBB3 ERCC3 ERCC6 EVL FARS2 FBLN5 FBXO7 FGF9 FIZ1 FLNA FLT4 FOXN1 FSTL1 GABRA3 GCNT4 GDA GET3 GFAP GNAI3 GP1BA GRB7 GTF2A1 HADHA HADHB HIPK2 HPGD HTR1F IGF1R IKBKE IL1R1 IL5RA INS KALRN KAT8 KCNA2 KCNC1 KCNJ4 KCNJ5 KISS1R KLK2 KLK8 LEF1 LTF MALT1 MAN1B1 MAN2B1 MAP1S MAPK4 MAPK8IP1 MAST2 MET MMP12 MRC1 MYO6 N4BP2 NOS3 NPM1 OSM P2RX7 PCBP1 PDE4D PENK PEX14 PF4 PIGK PLA2G2A PLA2G4C PMM1 PNLIPRP1 POLR2E PPEF1 PREX2 PRMT1 PRMT5 PTPN3 RABGGTA RAE1 RALA RANBP2 RASGRP3 RNF14 RNF144B RNF217 RPA4 RPL27 RUSC1 SERPINA5 SERPINB7 SH2D3A SLC12A1 SLC25A12 SLC25A13 SLC27A4 SLC3A2 SLC6A14 SLC6A2 SLC7A6 SLC9A3 SMTN SULT1E1 TAF6 TAPBP TERF1 TFPI2 TGFBI TGFBR3 THOP1 TOP1 TPST2 TRIP12 TRPC4 UCHL1 UQCRH XRCC6 YWHAH ZBTB32
Column: pone.0123047.s005.xlsx-Table_S4_C5_MF_trt_5_-_trt_0-Unnamed_36
Caption: Romer Molecular Function gene set analysis comparing 5 mg/kg morphine (trt5) to control (trt0).(XLSX)  Click here for additional data file

Genes (186): ADGRB1 ALDH1A3 APLNR APOL2 APP APRT ARAP3 ARF3 ARF6 ARL4D ATF6 ATP11B ATP1A1 ATP2B3 ATP2B4 ATP2C1 ATP4A ATP6V0E1 ATP7A ATP7B BAX BCOR BMPR1A BNIP2 C1GALT1 C3AR1 CA6 CABP1 CABP4 CACNB1 CACNG4 CACNG5 CADM3 CALD1 CASP3 CD40LG CDC42BPB CDC42EP2 CDK3 CDK5 CEBPA CHI3L1 CHRM2 CHRNA4 CHRNB2 CHRNB3 CHUK CIRSR CIZ1 CNR2 CORT COX7B CSN2 CST1 CSTF3 CTSD CXCL1 CXCL10 DHRS3 DOC2B DOCK2 DPM2 DRAP1 DUSP12 EIF4H ELF2 ERBB4 ERCC6 FARSA FBP1 FBXW2 FCER2 FOXH1 FOXO3 FRK FXYD5 GABPA GABRA2 GABRA4 GALK1 GDF10 GET3 GLI2 GLS2 GNAL GPR17 GTF2A1L GYG2 HACD3 HADHB HAT1 HIC2 HIP1 HIRA HSD17B10 HTR2A IGF2R IL18BP IL2 IL22RA1 IL6R IRS4 KCNA3 KCNC3 KCNJ5 KCNJ6 KLK8 KLKB1 LGMN LPCAT1 MADD MAN1C1 MANBA MAPK7 MAPK8IP2 MAPRE1 MAS1 MASP1 MBD2 MDM2 MMP13 MOV10L1 MST1R MYO9B NME1 NOS3 NRDC P4HA1 PDE7A PGLYRP1 PGR PIGU PLA2G2D PLA2G5 PMM2 PMS2 PNLIPRP2 PNOC POLA1 POLR2I PPEF2 PPIA PRL PRMT5 PRMT7 PTPN4 RALB RANBP3 RNF144B RNF217 RPL27A RYR1 SERPINB8 SH2B2 SH2D3C SLC12A2 SLC25A13 SLC25A15 SLC4A3 SLC6A2 SLC6A5 SLC7A8 SLC9A5 SLCO2A1 SMS SMURF1 SORBS2 SOS1 STAB2 SUB1 SULT2B1 SUN2 TAF7 THBS2 THY1 TOP2A TOPORS TP53 TPP1 TRPC5 USP1 UST YBX3 YWHAH ZBTB7B ZNHIT3
Column: pone.0123047.s005.xlsx-Table_S4_C5_MF_trt_5_-_trt_0-Unnamed_37
Caption: Romer Molecular Function gene set analysis comparing 5 mg/kg morphine (trt5) to control (trt0).(XLSX)  Click here for additional data file

Genes (177): ADGRB2 ALDH2 APP AR ARF3 ARF6 ARFGAP3 ARFIP2 ARHGDIA ATF6B ATP11B ATP1A1 ATP1A2 ATP2B4 ATP2C1 ATP4A ATP4B ATP6V1B2 ATP7B BCKDK BCL2 BMPR1B BRCA1 CA7 CABP2 CABP5 CACNB2 CACNG5 CAPZA1 CARD8 CASP5 CASR CCT8L2 CDC42BPG CDC42SE1 CDK5 CDK5R1 CEBPG CHRM3 CHRNA6 CHRNB3 CHRNB4 CIT CITED2 COL4A2 COX8A CRIP1 CRY1 CSGALNACT1 CST2 CTCF CTSE CWC15 CX3CL1 CXCL10 CXCL11 DLD DMP1 DOCK4 DPM3 E2F1 EEA1 EIF5A ELF3 ERCC8 EREG FARSB FBP2 FPGS GABARAPL2 GABRA3 GABRA6 GATA4 GCK GDF5 GNAO1 GPX1 GRK5 GRPR GTF2F1 GYS2 HAO1 HDAC1 HDAC10 HMGCS1 HOXC6 HRAS HSD17B14 HTR2B ICAM2 IGF1R IL22RA2 IL33R IL6ST INA INSR ITSN2 KCNA4 KCNC4 KCNJ6 KCNK1 KLKB1 LRAT LTF MADD MAN2A1 MAPK8 MAPT MASP2 MBD4 MBIP MC2R MMP14 MSH2 MUSK MYLIP NET1 NTHL1 NTRK1 OGA P4HA2 PAH PDE7B PDIA3 PGLYRP2 PLA2G15 PLA2G2E PLA2G6 PNKP PNPLA3 POLR2J POMC PPIB PPIE PPM1A PRG2 PRMT7 PRMT8 PTPN5 RAB3GAP1 RAN RANBP9 RELA RNF217 RPL28 RYR2 SDCBP SERPINB9 SH2D2A SH3BGR SLC12A3 SLC25A15 SLC25A22 SLC4A4 SLC6A3 SLC6A6 SLC7A9 SLC9A6 SMURF1 SMURF2 SRM TAF9 TARDBP TCAP TERF2 TGFBR3 THBS4 THY1 TNXB TOP2B TPST1 TRHDE TRPM1 USP11 XRCC5 ZNF136 ZNHIT3
Column: pone.0123047.s005.xlsx-Table_S4_C5_MF_trt_5_-_trt_0-Unnamed_38
Caption: Romer Molecular Function gene set analysis comparing 5 mg/kg morphine (trt5) to control (trt0).(XLSX)  Click here for additional data file

Genes (176): ADGRB3 ALDH3A1 AREG ARF6 ARFGEF1 ARFIP2 ARHGEF5 ASGR1 ATOH1 ATP1A1 ATP1A2 ATP1A3 ATP2C1 ATP4A ATP4B ATP5IF1 ATP6V0C ATP6V1C1 BCKDK BIRC5 BMPR1A BRSK2 CA8 CABP4 CACNB3 CALB1 CAMK2N1 CAPZB CARD9 CASP1 CASP6 CCKBR CCS CDK1 CDK5R1 CDK7 CENPF CFTR CHN2 CHRM4 CHRNA7 CHRNB4 CHRND CKLF CLK1 CLOCK COL4A4 CRIP2 CST3 CTSG CWC22 CXCL1 CXCL11 CXCL12 CXCR2 CYB5A DDIT3 DMGDH DNASE1L2 DPM1 DUSP2 E2F6 ELF4 EPB41 ERRFI1 EXT1 FBXL2 G3BP1 G6PC1 GABRA4 GABRG2 GC GCLC GDF9 GFI1B GNAQ GRM7 GSPT1 HABP2 HAO2 HCFC1 HCRTR2 HDAC10 HEXA HINT1 HSBP1 HSD17B4 HSPB7 HTR3B ICAM3 IGF2R IL1RN IL2RA IL7R IVL KAT6A KCNA5 KCND3 KCNK1 KCNK6 KDR KLF7 KRT1 LARGE1 LTF MALT1 MAN2B1 MAPK9 MARK4 MASP1 MC3R MCAT MLH3 MMP15 MSH6 NAGA NRP1 NTRK2 OGG1 P4HB PAICS PCSK2 PDIA3 PGLYRP3 PKIA PLA2G3 PLA2G7 PLCB2 PLCE1 PNPLA8 POLR2L POT1 PPIC PPM1B PPY PRMT8 PTGDS PTPN6 RAB3GAP2 RAP2B RAPGEF6 REG3A RNMT RPL29 RYR3 SDCBP SENP2 SERPINF1 SH2D3A SH3BGRL SLC12A4 SLC25A22 SLC38A3 SLC5A1 SLC6A4 SLC6A8 SLC9A7 SMURF1 SMURF2 STUB1 TBP TERF2IP TH THBS2 TNFAIP6 TP53 TPM1 TPPP TPST2 TRIT1 TRPM2 UCHL1 USP13 VWF XRCC6 ZNF141
Column: pone.0123047.s005.xlsx-Table_S4_C5_MF_trt_5_-_trt_0-Unnamed_39
Caption: Romer Molecular Function gene set analysis comparing 5 mg/kg morphine (trt5) to control (trt0).(XLSX)  Click here for additional data file

Genes (176): ALDH3A2 ARFIP2 ARHGAP10 ARHGEF5 ARL3 ARNT2 ASGR2 ATP1A2 ATP1A3 ATP1A4 ATP4A ATP4B ATP6V0C ATP6V0E1 ATP7A ATXN1 BACH1 BCAM BMPR1A BMPR1B BNIP3 BTK CA9 CABP5 CACNB4 CALM3 CAPN15 CASP2 CASP7 CASP8AP2 CAV2 CCDC88A CCR5 CCT8L2 CDK10 CDK7 CDK9 CHRM5 CHRNA1 CHRNB2 CHRND CHRNE CIITA CLK2 CNBP CNTF COMP CSRP1 CST5 CTSH CXCL10 CXCL12 CXCL13 CYSLTR1 CYTH1 DAZ2 DDX54 DNASE1L3 DPM2 DUSP3 E4F1 EP300 ESR2 ETFA EXTL2 FARP1 FBXL6 FXN GABRA6 GALR1 GCLM GLIS1 GNAS GRN GSPT2 HBEGF HCFC2 HDAC11 HEXB HOXB1 HPCA HPGD HSD17B7 HSF4 HTR4 ICAM4 IGF1R IGHMBP2 IL2RB IL36RN IL9R IMPA1 INSR IRAK1 ITGB1BP1 KAT6B KCNA6 KCNE1 KCNK10 KCNQ1 KHDRBS1 KPNB1 KRT14 LTK MANBA MAPK8IP1 MASP1 MASP2 MC4R MGAT2 MMP16 MTHFD2 NAA15 NAGLU NCALD NLK NR0B1 NRP2 NTRK3 PAH PCSK6 PGAP1 PGLYRP4 PKIG PLA2G4B PLCB2 PLCD1 PLEKHA1 POLR3C PON2 PPM1D PREX1 PRKN PRLH PTGES3 PTPN7 PTS PURA RABGAP1 RASA1 RERG RHEB RILP RNMT RPL3 SCNN1B SERPING1 SFTPD SH2D3C SH3BP2 SLA2 SLC12A7 SLC38A3 SLC3A1 SLC5A2 SLC6A5 SLC6A9 SMURF2 STUB1 SURF1 SUV39H1 TCEA1 THBS4 TNXB TP53 TPM2 TRAF6 TRPV1 TST TUBGCP5 TYR UPF1 USP14 XPNPEP1 YBX1 ZNF143
Column: pone.0123047.s005.xlsx-Table_S4_C5_MF_trt_5_-_trt_0-Unnamed_40
Caption: Romer Molecular Function gene set analysis comparing 5 mg/kg morphine (trt5) to control (trt0).(XLSX)  Click here for additional data file

Genes (173): ALDH3B1 ARHGAP27 ARHGEF5 ARL3 ARL8A ARPP19 ATP1A3 ATP1A4 ATP1B1 ATP4B ATP6V0C ATP6V0E1 ATP6V1B2 ATP7B ATRN BAK1 BATF BDKRB1 BMPR1B BNIP3L BRSK2 CACNG1 CALB1 CALML3 CASP8 CASP9 CBS CCDC88A CCR5 CDC14B CDC42BPA CDK2 CDK9 CDKL1 CHRNA1 CHRNA2 CHRNB3 CHRNE CIRSR CLK3 CMKLR1 CNOT7 CORO1A CSF1 CST6 CTCF CTSK CUL5 CXCL11 CXCL13 CXCL14 CYTH2 DAZAP1 DPM3 DR1 DRD1 DSPP DUSP4 EID1 EPAS1 ETFB FABP2 FARP2 FBXO2 FUT1 GABRG2 GALR2 GLIS3 GMPS GNAZ GTF2H2 HDAC2 HDGF HIF1A HMGA1 HSD17B10 HSD3B1 HSP90AA1 HTR5A HTT IL12B IL2RG IL4R IMPA2 INO80 INS INSR ITGB2 ITGB3BP ITK ITPR1 KAT7 KCNB2 KCNE2 KCNK17 KCNQ2 KDELR1 KLHL27 KRT15 LASP1 LIFR LIMD1 MAPK8IP2 MASP2 MC5R MERTK MGAT4A MMP17 NAA16 NAGPA NDE1 NEK6 NR5A2 NTRK1 OGA PCSK2 PCSK9 PLA2G4C PLCD1 PLCE1 PLEKHA2 PLOD2 PODXL2 POLR3G POP1 PPM1G PPME1 PPP1R1B PREX2 PTGIS PTH PTPN9 PURB RACGAP1 RHEB RHOB RILP RNF14 RP2 RPL30 RTKN SCNN1D SERPINH1 SH3BGR SHB SIGLEC7 SLC12A9 SLC3A1 SLC43A1 SLC5A3 SLC6A6 SMARCA4 STUB1 SUV39H1 SUV39H2 TGFBR1 THRAP3 TINAG TNFAIP6 TPM4 TRAF6 TRAF7 TRAPPC10 TREX1 TRPV5 TUBGCP6 USP15 UST VCAN VCX ZMPSTE24 ZNF148 ZNF638
Column: pone.0123047.s005.xlsx-Table_S4_C5_MF_trt_5_-_trt_0-Unnamed_41
Caption: Romer Molecular Function gene set analysis comparing 5 mg/kg morphine (trt5) to control (trt0).(XLSX)  Click here for additional data file

Genes (169): ALDH3B2 ARHGAP29 ARL3 ARL8A ARL8B ASIP ATP1A4 ATP1B1 ATP1B2 ATP6V0C ATP6V0E1 ATP6V1B2 ATP6V1C1 AVPR1A BARD1 BATF3 BDKRB2 BEST1 BOK BRSK2 BTK CACNG2 CALM3 CALML5 CASP9 CCND3 CD24 CD4 CDC25B CDC42BPB CDC42EP3 CDK3 CDKL1 CHEK2 CHRNA2 CHRNA3 CHRNB4 CLCN1 CNR1 COMMD7 CPNE3 CREB1 CROCC CRYM CSF2 CST7 CTSL CXCL12 CXCL14 CXCL16 CYTH3 DAZL DCT DRAP1 DRD2 DUOX2 DUSP5 ELF3 EPC1 ETFDH EXT1 FABP4 FBXO22 GALR1 GALR3 GAR1 GBF1 GMEB2 GNB1 GSS GTF2H3 HDAC3 HSD17B14 HSD3B2 HSF2 HSP90AB1 HTR6 ID3 IL12A IL1RN IL3RA IMPG2 INPP1 INSL3 INSR IQGAP2 IRAK1 ITPR2 KAT8 KCNC1 KCNG2 KCNK3 KCNQ3 KDELR2 KDR KIF13B KRT17 LAT LCK LNPEP MBIP MCHR1 MET MGAT4B MMP2 MSH3 NAT1 NEU1 NIM1K NR6A1 OSMR PCSK2 PCSK6 PDGFRA PIF1 PLA2G5 PLCE1 PLCH1 PLEKHA3 PLG PLOD3 POFUT3 POLB POLR3H POP4 POSTN PPM1M PRDX6 PRKAR1A PTHLH PTPRA RAD23A RALBP1 RAPGEF2 RHOB RHOH RNF144B RPL31 RTKN RUVBL2 SCNN1G SERPINI1 SGSM3 SH3BGRL SIGLEC8 SKAP1 SLC13A2 SLC43A1 SLC5A6 SLC6A14 SLC6A9 SMARCC1 SUV39H2 SUZ12 TGFBR2 TNXB TOP1 TRAF6 TRAF7 TRIM23 TRPV6 TTN UCHL1 UQCRC1 USP16 UXT VEGFA WBP11 ZNF202
Column: pone.0123047.s005.xlsx-Table_S4_C5_MF_trt_5_-_trt_0-Unnamed_42
Caption: Romer Molecular Function gene set analysis comparing 5 mg/kg morphine (trt5) to control (trt0).(XLSX)  Click here for additional data file

Paper: PMC4386824 (part 2 of 41)
